Paper: PMC12837112
Gene lists read by software from the paper's tables and supplementary files (Rummagene). Names were converted to human gene symbols, whatever the organism studied; row order is not kept.

Column: 40104_2025_Article_1341.nxml-Table_2-Gene
Genes (21): AMFR, BBS2, CES1, E2F2, FGFR2, GNAO1, KDM1A, LPAR1, LPCAT2, MMP2, MUSK, NDST4, PAPPA, PTGR1, SLC31A1, SLC6A2, SVEP1, TXN, UGCG, UGT8, ZNF436

Column: 40104_2025_Article_1341.nxml-Table_3-Gene
Genes (9): AREG, COL11A1, EPGN, EREG, ITPR2, MTHFD2L, PDLIM1, SORBS1, TLR4

Column: 40104_2025_Article_1341.nxml-Table_4-Gene
Genes (68): ACTG2, AGRN, ALMS1, AMBRA1, ANKRD1, ANKRD23, ARG2, ARID5A, BUB1, CAMK2A, CD74, CDX1, CHAT, CLN8, COX5B, CPTP, CREB3L1, CSF1R, CYP26A1, CYP26C1, DGKZ, DGUOK, DRGX, ERCC6, FTCD, GPHN, GSK3B, HSPB1, HTR7, IL12B, KCNIP3, LSS, MAP2K6, MARCHF8, MDH2, MDK, MOB1A, MYOF, MYOM2, NCOA4, NDST1, NOC2L, NPHP1, NSMCE2, OAT, PARG, PCNT, PDGFRB, PEX16, PIGH, POR, PRKCH, PROM2, RDH11, RDH12, RGS7, SH2B2, SP3, SPEN, STARD7, TMCO1, TRIB1, TRPC6, UBE2J2, YWHAG, ZAP70, ZBTB17, ZFYVE26

Column: 40104_2025_Article_1341.nxml-Table_5-Gene
Genes (23): ADRA2B, BMPR1A, CD247, CLN8, DLK1, GAPVD1, GPAT2, HSPA5, ILDR2, KCNIP3, LDB3, MAPKAP1, MYOM2, OPN4, POU2F1, PROM2, SCAI, SLC25A29, STARD7, TMEM127, WARS1, WWOX, YY1

Column: 40104_2025_Article_1341.nxml-Table_6-Gene
Genes (8): ACTA2, CH25H, CIBAR1, FAS, KCNB2, LIPA, TMEM67, TRPA1
